Paper: PMC11999043
Source: Rummagene, which extracts columns of genes from supplementary tables. Genes are given as human symbols even where the study used another organism, and not in the table's order.

Column: UEG2-13-338-s003.docx-1-Supplementary_table_4_Multiple_comparisons_test_of_immune_cells_biomarkers
Genes (16): CD14, CD163, CD19, CD3D, CD3E, CD3G, CD68, CD80, CD86, ITGAM, MRC1, NCAM1, PTPRC, SDC1, STK11, TNFRSF17
